Paper: PMC9411063
Source: Rummagene, which extracts columns of genes from supplementary tables. Genes are given as human symbols even where the study used another organism, and not in the table's order.

Column: 41390_2021_1689_MOESM2_ESM.xlsx-Suppl_tabl_1-Genes_included
Caption: Supplementary material
Genes (41): NFE2L2, ABCA3, NUAK1, PRKRA, NQO1, IL1RN, WDR45B, HLA-B, CHST3, PSMF1, IPO13, SELL, HLA-C, VNN2, CD44, IL18RAP, MMP16, TRIM46, IL18R1, MBL2, KITLG, AOC3, ACE, SFTPD, BPIFB1, TNF, IFNG, CRP, TIRAP, ERLEC1, SFTPB, IL18, HLA-A, NFKBIA, TLR10, TLR4, HIVEP3, TLR6, MIF, VEGFA, TLR5

Column: 41390_2021_1689_MOESM2_ESM.xlsx-Suppl_tabl_2-Unnamed_6
Caption: Supplementary material
Genes (35): NFE2L2, SFTPB, IL18R1, PRKRA, SFTPD, VDR, IL18RAP, TRIM46, KITLG, PSMF1, NFKBIA, WDR45B, ABCA3, IPO13, BPIFB1, TNF, ACE, CHST3, TLR4, TIRAP, NUAK1, MIF, MBL2, VEGFA, NQO1, SELL, ERLEC1, IL18, MMP16, IFNG, TLR5, VNN2, TLR10, CRP, TLR6

Column: 41390_2021_1689_MOESM2_ESM.xlsx-Suppl_tabl_3-Unnamed_3; 41390_2021_1689_MOESM2_ESM.xlsx-Suppl_tabl_6-Gene
Caption: Supplementary material
Genes (42): TLR6, HLA-C, NFKBIA, ABCA3, CRP, VNN2, IL1RN, SFTPB, VEGFA, IL18, TRIM46, SELL, PSMF1, IL18RAP, TLR10, CD44, ACE, SFTPD, TLR4, CHST3, NUAK1, IFNG, BPIFB1, PRKRA, HLA-B, TNF, MBL2, MMP16, NQO1, IL18R1, AOC3, IPO13, ERLEC1, HIVEP3, KITLG, NFE2L2, TIRAP, MIF, WDR45B, TLR5, HLA-A, VDR

Column: 41390_2021_1689_MOESM2_ESM.xlsx-Suppl_tabl_7-Gene
Caption: Supplementary material
Genes (5): ABCA3, VNN2, NUAK1, CRP, ERLEC1

Column: 41390_2021_Article_1689.nxml--Gene
Caption: We analyzed 55 candidate SNPs within **4**  Comparison of the reported and observed effect sizes of nominally replicated candidate SNP associationsCRPNUAK1SELLVNN2ERLEC1PSMF1CHST3
Genes (7): CHST3, NUAK1, ERLEC1, SELL, CRP, VNN2, PSMF1
